Source: Rummagene, which extracts columns of genes from supplementary tables. Genes are given as human symbols even where the study used another organism, and not in the table's order.

Genes (444): ACAP2, ACO2, ADAM10, ADD3, ADRB1, AFF1, AKAP13, ALDH9A1, ALG10B, ALG13, ALKBH4, ANKRA2, ANKRD12, ANKRD17, ANXA1, AP1G1, AP3M2, ARHGEF9, ARL6IP5, ARPC2, ASCC3, ASF1A, ASH1L, ATL1, ATOSA, ATP2B1, ATP5F1B, ATP6V0E1, ATXN1L, ATXN7L3B, AVL9, BBX, BCL9, BPTF, BRD10, BRD8, BRI3BP, BRIX1, BTG2, BUB3, BZW1, CACNA2D3, CALM2, CAPZA1, CAPZA2, CASP7, CAST, CCND2, CCNE2, CCNI, CD274, CDC123, CDC42SE2, CDC73, CDK1, CDK6, CDKN3, CDV3, CEBPB, CHD1, CHD2, CHMP3, CHTF8, CIDEB, CILK1, CISD2, CKAP2, CLCN5, CLOCK, CLTC, CNOT4, CNOT8, CPEB4, CPSF2, CPT1C, CRYBG1, CSNK2A2, CTDSPL2, CYRIB, DAAM1, DCAF13, DCAF6, DDX24, DENND4C, DENND6A, DERPC, DHX15, DNAJA2, DR1, DYNLL2, EDRF1, EEF1G, EGLN1, EHD4, EIF2AK4, EIF4A1, EIF4G2, EIF5, ELAVL1, ENO2, ENY2, EPM2AIP1, ETNK1, EXOC1, FAM135A, FAM161A, FAM169A, FAM8A1, FBXO8, FCF1, FCHO2, FEM1B, FEM1C, FNDC3A, FOS, FOXC1, FOXN2, FOXP2, FREM2, FRK, FRMD4B, FYCO1, G3BP2, GAB1, GCLM, GIGYF2, GIMAP4, GIT1, GNAI2, GOLGA1, GOLPH3, GORASP2, GPATCH8, GPR174, GRM5, GRPR, GSK3B, GTF2A2, GTPBP1, H1-0, H2BC5, HEATR5A, HECTD1, HIBCH, HMCES, HNRNPA2B1, HNRNPF, HS2ST1, HUWE1, IKZF1, IL6ST, ILF3, INSIG1, IQSEC1, IQSEC2, ISCA1, ISOC1, ITCH, KDM2A, KHDC4, KIF18A, KIF2C, KLHL15, KLHL36, KLK8, KMT2D, KMT5B, KPNA1, KPNA4, KREMEN1, LAMP2, LAMTOR3, LARP1, LCOR, LIG4, LIN7A, LINS1, LMAN1, LNPEP, LRRC8A, LSM11, LSM14A, LYSMD3, LZIC, MACC1, MACF1, MAD2L1, MALT1, MAP3K2, MAP3K5, MAP4, MAP4K3, MARCHF6, MARF1, MAT2B, MBLAC2, MBNL1, MCL1, MDH1, MDM2, MED8, MEF2A, MFAP1, MIER3, MINK1, MLLT3, MOAP1, MOB1A, MOSMO, MRPS16, MT-CO1, MT-CO3, MT-ND2, MT-ND3, MT-ND4, MT-ND5, MTA3, MTF2, MTO1, MYEF2, NAB1, NANP, NCAM2, NCBP2, NCKAP1, NCOA1, NDUFA8, NEO1, NET1, NFIA, NIPAL1, NIPBL, NME1, NOL7, NOTCH2, NPTN, NR1D2, NUFIP2, NUP155, OAS3, OGT, OR4A15, PAN3, PAPOLA, PARP16, PCBP1, PCBP2, PCNA, PDHB, PEAK1, PGBD1, PHB1, PHF12, PHLPP1, PIK3C2B, PIK3R4, PIKFYVE, PIP4K2B, PLAG1, PLPP3, POLL, POU2F1, PPFIA2, PPHLN1, PPM1K, PPP1CB, PPP1CC, PPP1R12A, PPP2CB, PRKAR1A, PRKCB, PROSER1, PRRC2C, PSIP1, PSMA1, PSMB7, PSMG2, PTAR1, PURB, RAB10, RAB18, RAB2A, RAB36, RAB7A, RAB8A, RABGEF1, RAP2A, RAP2C, RASA1, RASGEF1A, RB1CC1, RBFOX2, RBL1, RBM12, RC3H2, RGL1, RHEBL1, RORA, RPL15, RPL35, RPRD2, RPS10, RPS21, RREB1, RRM2B, RSPRY1, SAMD9L, SAR1A, SATB1, SAV1, SCAMP1, SDHB, SDHC, SEC31A, SEL1L, SEPHS1, SERTAD2, SIRT1, SLAIN1, SLC20A1, SLC38A2, SLC44A1, SLIT2, SMAD5, SNX19, SPCS3, SPECC1L, SPRED1, SPRED2, SPTBN1, SRI, SRPK1, SS18, STAG2, STARD3NL, STAU1, STRN, STX16, STYX, SUGT1, SYAP1, SYNE1, SYT3, TAB2, TAOK1, TATDN3, TCERG1, TCF4, TEAD1, TET2, THAP5, THRA, TLN2, TMEM164, TMPO, TMTC3, TNPO1, TNRC6B, TOB1, TOPBP1, TOR3A, TP53INP1, TPD52, TRAPPC10, TRDMT1, TRIP12, TRUB1, TUBA1B, TXNRD1, U2SURP, UBA2, UBE2D2, UBE2D3, UBE2E1, UBE2L6, UBE2R2, UBE2V2, UBE3A, UBR5, UEVLD, UPF2, USP10, UTP4, VAMP3, VAPB, VGLL4, VHL, VKORC1, VPS39, VPS53, VPS54, VTA1, WDR59, WDR74, WEE1, WNK1, WRN, WWTR1, XRCC4, XRCC5, YARS1, YTHDF3, YWHAE, YWHAQ, ZBED4, ZBED6, ZBTB21, ZBTB41, ZBTB7A, ZBTB7B, ZC3HAV1L, ZCCHC12, ZCCHC8, ZFHX4, ZFP1, ZFP36L2, ZFP69, ZKSCAN1, ZMAT3, ZMYM3, ZNF12, ZNF124, ZNF146, ZNF227, ZNF253, ZNF254, ZNF260, ZNF292, ZNF420, ZNF431, ZNF462, ZNF484, ZNF507, ZNF551, ZNF557, ZNF623, ZNF644, ZNF652, ZNF714, ZNF780B, ZNF850, ZNF90, ZUP1, ZWILCH
Column: sj-xlsx-1-cix-10.1177_11769351251414086.xlsx-Table_6_Gene_regulated_miR_1246-Supplementary_table_6_All_genes_reported_to_be_regulated_by_hsa-miR_1246

Genes (435): ACAP2, ACO2, ADAM10, ADD3, ADRB1, AFF1, AKAP13, ALDH9A1, ALG10B, ALG13, ALKBH4, ANKRA2, ANKRD12, ANKRD17, ANXA1, AP1G1, AP3M2, ARHGEF9, ARL6IP5, ARPC2, ASCC3, ASF1A, ATL1, ATOSA, ATP2B1, ATP5F1B, ATP6V0E1, ATXN1L, ATXN7L3B, AVL9, BBX, BCL9, BPTF, BRD10, BRD8, BRI3BP, BRIX1, BTG2, BUB3, BZW1, CACNA2D3, CALM2, CAPZA1, CAPZA2, CASP7, CAST, CCND2, CCNE2, CCNI, CD274, CDC123, CDC42SE2, CDC73, CDK1, CDK6, CDKN3, CDV3, CEBPB, CHD1, CHD2, CHMP3, CHTF8, CIDEB, CILK1, CISD2, CKAP2, CLCN5, CLOCK, CLTC, CNOT4, CNOT8, CPEB4, CPSF2, CPT1C, CRYBG1, CSNK2A2, CTDSPL2, CYRIB, DAAM1, DCAF13, DCAF6, DDX24, DENND4C, DENND6A, DERPC, DHX15, DNAJA2, DYNLL2, EDRF1, EEF1G, EGLN1, EHD4, EIF2AK4, EIF4A1, EIF4G2, EIF5, ELAVL1, ENO2, ENY2, EPM2AIP1, ETNK1, EXOC1, FAM135A, FAM161A, FAM169A, FAM8A1, FBXO8, FCF1, FCHO2, FEM1B, FEM1C, FNDC3A, FOS, FOXC1, FOXN2, FOXP2, FREM2, FRK, FRMD4B, FYCO1, G3BP2, GAB1, GCLM, GIGYF2, GIMAP4, GIT1, GNAI2, GOLGA1, GOLPH3, GORASP2, GPATCH8, GPR174, GRM5, GRPR, GSK3B, GTF2A2, GTPBP1, H1-0, H2BC5, HEATR5A, HECTD1, HIBCH, HMCES, HNRNPA2B1, HNRNPF, HS2ST1, HUWE1, IKZF1, IL6ST, ILF3, INSIG1, IQSEC1, IQSEC2, ISCA1, ITCH, KDM2A, KHDC4, KIF18A, KIF2C, KLHL15, KLHL36, KLK8, KMT2D, KMT5B, KPNA1, KPNA4, KREMEN1, LAMP2, LAMTOR3, LARP1, LCOR, LIG4, LIN7A, LINS1, LMAN1, LNPEP, LRRC8A, LSM11, LSM14A, LYSMD3, MACC1, MACF1, MAD2L1, MALT1, MAP3K2, MAP3K5, MAP4, MAP4K3, MARCHF6, MARF1, MAT2B, MBLAC2, MBNL1, MCL1, MDH1, MDM2, MED8, MEF2A, MFAP1, MIER3, MINK1, MLLT3, MOAP1, MOB1A, MOSMO, MRPS16, MT-CO1, MT-CO3, MT-ND2, MT-ND3, MT-ND4, MT-ND5, MTA3, MTF2, MTO1, MYEF2, NAB1, NANP, NCAM2, NCBP2, NCKAP1, NCOA1, NDUFA8, NEO1, NET1, NFIA, NIPAL1, NIPBL, NME1, NOL7, NOTCH2, NPTN, NR1D2, NUFIP2, OAS3, OGT, OR4A15, PAN3, PAPOLA, PARP16, PCBP1, PCBP2, PCNA, PDHB, PEAK1, PHB1, PHF12, PHLPP1, PIK3C2B, PIK3R4, PIKFYVE, PIP4K2B, PLAG1, PLPP3, POLL, POU2F1, PPFIA2, PPHLN1, PPM1K, PPP1CB, PPP1CC, PPP1R12A, PPP2CB, PRKAR1A, PRKCB, PROSER1, PRRC2C, PSIP1, PSMA1, PSMB7, PSMG2, PTAR1, PURB, RAB10, RAB18, RAB2A, RAB7A, RAB8A, RABGEF1, RAP2A, RAP2C, RASA1, RASGEF1A, RB1CC1, RBFOX2, RBL1, RBM12, RC3H2, RGL1, RHEBL1, RORA, RPL15, RPL35, RPRD2, RPS10, RPS21, RREB1, RRM2B, RSPRY1, SAMD9L, SAR1A, SATB1, SAV1, SCAMP1, SDHB, SDHC, SEC31A, SEL1L, SEPHS1, SERTAD2, SIRT1, SLAIN1, SLC20A1, SLC38A2, SLC44A1, SLIT2, SMAD5, SNX19, SPCS3, SPECC1L, SPRED1, SPRED2, SPTBN1, SRI, SRPK1, SS18, STAG2, STARD3NL, STAU1, STRN, STX16, STYX, SUGT1, SYAP1, SYNE1, SYT3, TAB2, TAOK1, TATDN3, TCERG1, TCF4, TEAD1, TET2, THAP5, THRA, TLN2, TMEM164, TMPO, TMTC3, TNPO1, TNRC6B, TOB1, TOPBP1, TOR3A, TP53INP1, TPD52, TRAPPC10, TRDMT1, TRIP12, TRUB1, TUBA1B, TXNRD1, U2SURP, UBA2, UBE2D2, UBE2D3, UBE2E1, UBE2L6, UBE2R2, UBE2V2, UBE3A, UBR5, UEVLD, UPF2, USP10, UTP4, VAMP3, VAPB, VGLL4, VHL, VKORC1, VPS39, VPS53, VTA1, WDR59, WDR74, WEE1, WNK1, WRN, WWTR1, XRCC4, XRCC5, YARS1, YTHDF3, YWHAE, YWHAQ, ZBED4, ZBED6, ZBTB21, ZBTB41, ZBTB7A, ZBTB7B, ZC3HAV1L, ZCCHC12, ZCCHC8, ZFHX4, ZFP1, ZFP36L2, ZFP69, ZKSCAN1, ZMAT3, ZMYM3, ZNF12, ZNF124, ZNF146, ZNF227, ZNF253, ZNF254, ZNF260, ZNF292, ZNF420, ZNF431, ZNF462, ZNF484, ZNF507, ZNF551, ZNF557, ZNF623, ZNF644, ZNF652, ZNF714, ZNF850, ZNF90, ZUP1, ZWILCH
Column: sj-xlsx-1-cix-10.1177_11769351251414086.xlsx-Table_11_BC_vs_Meta-Unnamed_2

Paper: PMC13009628
